Paper: PMC11466812
Source: Rummagene, which extracts columns of genes from supplementary tables. Genes are given as human symbols even where the study used another organism, and not in the table's order.

Column: Table1.xls-Sheet1-Table_S1_Prognostic_disulfide_death_genes
Genes (17): MYH9, ACTB, LRPPRC, IQGAP1, NCKAP1, OXSM, INF2, FLNB, ACTN4, CAPZB, TLN1, GYS1, PDLIM1, NDUFA11, SLC7A11, FLNA, MYH10
